Paper: PMC9321733
Gene lists read by software from the paper's tables and supplementary files (Rummagene). Names were converted to human gene symbols, whatever the organism studied; row order is not kept.

Column: EVO-76-1331-s007.csv--Unnamed_2
Caption: Supporting Information  Click here for additional data file
Genes (946): FBXO40 TMEM179B NAXD MYH9 PPP2R1B CD274 DCP2 MRM2 ASPH RXRA FAM53A SLC71A2 LARP6 SNX9 PENK KIAA1191 ASPG TRMT6 PPP1R1A KIAA1958 ZNF23 PLIN3 ACOX1 CNOT4 SNAPC1 CACNA2D2 NR4A3 USP50 CNOT12 RCBTB2 GLMP RC3H1 ZDHHC19 NCAPD3 KAT6B NKD2 CAMK2A DSC2 NT5C2 BBX GPSM1 EPHB6 PLEKHG1 PIK3C3 NFKB1 MEP1B SLC46A3 LAPTM5 TEKT2 ABHD12 IL16 NPHS2 TMEM39A CARTPT FNDC4 TXLNB SEC23B BCL11A UBIAD1 CD5L XDH COPZ1 ALDH3A1 TAF5 NOX5 NBR1 MRPL9 MTMR6 ICE2 EIF2B3 SMURF1 ARHGDIA TSPAN8 HMGXB4 LSG1 BAG5 ADAM23 INO80 PDE4C POLE4 LRRC57 TRIM44 SLC24A2 PUF60 MAP2 ZNF18 SH2D3C ZNF217 TGFB1 ZBTB44 TCF7 AAK1 VARS2 SPTAN1 DNTT FES TRIM63 ACVR2B ELOVL5 RNF38 SH3GL3 CELSR2 ZNF263 MYD88 RFC4 RTN4IP1 EGR2 NAPEPLD ZNF444 PYGL ETF1 SLC26A9 ZFYVE27 GSE1 ARHGEF40 TTYH1 LETMD1 TMEM60 SV2A IFT57 DCTN6 PHLPP1 LRRC1 TBCCD1 PSMB4 OCIAD1 LPAR3 PPP2R2B PODXL2 BCL7A RYK PTGER2 PIGX OXR1 TMCC2 MBNL2 UBA5 HIBADH THUMPD2 PRRG3 CRTAC1 FBXW2 ALG12 PSMA3 EEPD1 SPART ZNF274 CNDP1 DPH6 AGBL3 PWWP2A CLSTN2 ST7 SLC25A24 JAM2 LRGUK CRADD ARID4A PLCG1 KLK5 TRRAP NTNG2 KDM5B AP1G1 NUDT1 SGSM3 XPNPEP1 MED9 GUCY1A2 PLD3 TMEM42 GLOD4 FBXW7 SLC7A10 SH3BGRL MRPL11 SLC5A10 PLPP3 GARIN1B AJUBA TMEM273 MTMR11 AP3S1 RTKN2 CCDC154 WRNIP1 PNPLA1 KBTBD3 ETS2 COL3A1 P4HA1 FER USP22 TDRD5 PPARGC1B PPOX GRID2 ANXA1 UNC5A IVD DGAT2 MVD ACTR8 PARP3 EPB41L4A LMOD1 PARP15 RNF113A PEX16 ENPP7 TMCC3 CDYL CCDC34 EXOC6 LIN9 LRP12 EPC2 SVOPL DGLUCY GLYAT PC RBM46 DERA TMCC1 MMRN2 PDGFRL ESR2 CCBE1 MYO5A F12 PEA15 TEX10 ACTN1 MFHAS1 CLK1 S100PBP ADGRB2 CDKAL1 SLCO4A1 ATF7IP2 SRSF5 CA8 TGM7 CFAP97 OAF PMP22 CDC23 GNAI2 FBXO15 CSF3 SUPT16H ZNF560 UNC13B TRMO BAX SLC52A3 RHOBTB3 HEBP2 TAF3 ALDH5A1 FAM135B DYRK4 LRIG1 CRELD2 ANKRD40 CRTC3 SLC38A6 SLC8A1 CEP83 KCTD18 ITGA7 SLC27A3 MTTP MAN2A2 FBLN5 TEX26 TGFB3 COL6A3 HSDL2 ADGRG3 PSMF1 STRN ARMC1 ZNF567 IQGAP2 MSH3 SIAH2 MOB1A RIPPLY1 HCLS1 AEN PFDN5 THNSL2 FAM151B HIF1A LSM10 ABR MRNIP CNTRL GALNT15 IGFBP4 SH3D19 TMED3 IPO4 TMEM108 PISD ZNF609 LNX1 ACSL3 WDFY3 ALAS1 GUCY2D ZC3H7B SCMH1 USP37 PER2 SLC2A11 TBC1D1 GPX2 TATDN3 CAPSL PRICKLE1 KLHL31 SAE1 GTF2H1 PATE1 TAF5L IL33 ATXN7 MCM10 PRPF40B CIB4 TNNT2 PLCE1 MIS18BP1 MTMR3 FRMPD1 DOCK1 KLHL3 PPHLN1 PHC2 CDK19 MTHFD1 ATRN TEX9 BCAS1 TRAFD1 EXOG CCDC88C PLCL1 LRRC47 ELP4 TNKS PLEKHM3 DAZAP2 EIF3E DPP4 ORC2 GATAD2A CNNM3 AKAP14 PFAS CPNE4 RNF20 LRRC17 BST1 TRMT5 CTSB MAGI1 MAEL RLF CDK12 RTL9 BOLL LARP4B BRWD1 NISCH ZFP41 FGD2 KLHDC10 BRCA1 SRP14 RPS29 NCKAP1 IGFBP7 CD82 OAZ3 PITHD1 NR2C1 GEMIN4 TBC1D2 TREM2 FOXRED1 SPATA22 GGCT FRMD3 SFXN1 FBXO3 NOP9 PER1 PTK2 ESRRG HSCB OPN5 WWP2 RNF220 NME8 DMGDH SRRT SHPK SESTD1 BLOC1S6 TMX1 SPATA9 SMYD2 PASD1 TMEM176B GRP SLC7A11 AANAT CTC1 CGN SLC12A9 SLC7A2 FER1L6 FBXO10 ZNF75A RENBP SPDL1 PDE1C LAMB4 NDUFS6 IFIT3 L3MBTL4 TESMIN DNAJB5 SLC9A3 ST14 ZDHHC2 NSDHL VANGL1 PHTF2 SLC36A1 SNX8 PHF21B TIMM17A FBXL17 PARP9 ARHGAP20 PSPC1 AIG1 ATP5PF RRM1 PLD5 KANSL1 ALLC MRPL42 MFSD2A CLCN6 RBBP9 ASH2L LTBP2 SOBP SLC10A4 TRPV1 FASN CAND2 P2RX3 SS18 ZNF366 MAPK7 ZAR1 MAP3K5 AP1B1 ZW10 SLC20A1 HDGFL3 NEK2 EVPL MAPK10 GALC SLC35E4 PPP1R27 PPP1R1B ATXN7L2 KIAA0319L EXTL2 ANP32B ATG10 DHRS1 SLC2A9 B3GALNT2 NID1 PIGL TTLL1 AKT2 SLC6A16 METTL9 SLCO1A2 BLVRB DCTD SPTLC3 LETM2 ITM2C POC1A SCLY FAM13B TYW3 CORO2A MOB3B BICDL2 BMPR1A KLK15 SLC22A16 ZNF438 TRIM29 AQP11 IFT43 SYT10 TTC1 SPATA4 GPRC5B DHRS7B SHPRH GALNT11 UNG SLFN5 ABHD17B TAGLN3 SH3TC2 MGAT5 TAGLN USP16 MTFR2 RBP4 UBAC1 HNRNPU DNAJC1 PTPN7 RSF1 PAH KCNS3 RUFY3 GAK MTF1 VPS4B ZXDC ZNF19 TMEM25 SEMA4C CROT USP42 PHF21A ZDHHC6 SACM1L SIPA1L3 DAW1 OXCT1 SLC39A10 DBF4B ZFYVE16 ALDH1A1 MRPS9 CCDC172 ZNF483 L1TD1 MBNL3 CDK1 CHRNB2 GRAP2 UBA2 LIMK2 MED30 BFSP1 CLMP CCDC86 SCAPER FBXL5 COL25A1 CD38 IRAK4 SLC7A13 ERN1 BTG4 CCDC47 RHOT1 TAF7L APBB2 KLK12 TXNDC16 CCDC77 CDC14B STARD13 CHM RALGAPB ZNF740 GPSM2 SEC61A2 ASB15 ASCC2 KANK3 AKAP12 SIGLEC1 MRPL19 DZIP1 KRT40 TAPT1 OSER1 NOL7 ST3GAL5 WNT8A GRIN2A RPS5 FURIN EPB41 TDRD6 CLSPN EXOSC3 SLC37A1 CLCN7 PATZ1 UMODL1 PTH1R TOR3A NPFFR1 DCLK3 ITM2B LHCGR ERGIC1 RCN2 HOOK1 PPIE PHF14 LRRC4 SLC15A3 SSRP1 SCFD1 ZDHHC7 IP6K2 PCDH7 AOC1 CCDC42 IFT52 SLCO3A1 GABRB2 UGCG SYTL2 SETDB2 BLTP3A TTC39C FAM186B JCAD CREB3L2 PIGC NR2C2AP AGO1 B4GALT6 DGKA ITGB3BP RIBC2 PARP16 DHODH BPIFC TRIP11 TEDC1 ZNF671 AVEN NCDN CDC123 AFMID OSBP ZRANB3 PDPN CHDH WFDC5 ZC3HAV1L SLC35H1 FBLN1 POLR1C HECW2 ACO1 NDUFAF6 ABCA1 TMEM165 MANBA GIMAP4 DNAJC10 EPB41L5 FAM184A ZNF800 INPP5F ANO3 GLUL FUT8 HMGCS1 PLEKHG3 JAM3 SDR42E1 NIF3L1 OSMR CAPN7 HERPUD2 KLF10 NUB1 JARID2 PLAGL1 ANGPT2 MRPL36 KCNG1 RSBN1L PPIP5K2 SIRAL1 SEMA3C MCM8 AP4S1 IFT54 ATG3 GPM6A SGSH SLC5A1 PFKM BDP1 TOP2A TNFRSF17 HSPA8 TMEM74B NBN B4GALNT3 CTHRC1 PRPF40A DHX9 CDC42BPB NEK5 MCOLN3 MYH14 PTPRB MRPL46 SYNM GTF3C3 GCAT ARSI RESP18 CRISPLD2 CLPSL1 FGD4 PIGO CCDC97 DNM1 SCAND1 ACE2 SLC12A5 NXN ATP7B RABGGTA LMNTD1 FOLR1 SDCBP CCDC158 ADCY10 KDM2B XPO4 RBM38 CSNK1D RANBP17 PDE8A EPHX1 PDE1A SLC35G2 ACRV1 TERT FANCI EIF3M SYPL1 MRPL34 GCC2 URB1 LAMC2 TTLL2 BCAN ENTREP1 PRUNE2 YIPF3 GNAI3 NOVA2 DRC7 GLT6D1 ZSWIM2 OSBPL9 TMEM63B RBM41 ADCYAP1R1 ZRANB1 ZBTB37 TEX101 ABCE1 FKBPL MYL3 UBXN6 AFAP1L1 TNFAIP3 KDSR CPVL ARHGAP29 SNX30 NEURL1B MPHOSPH8 SLC4A11 NR1I2 CRY2 SAP30BP NKX6-1 MELK ABTB3 NECTIN3 CD44 BMP7 PHACTR2 SRD5A3 SV2C FRMD6 BARX1 ZFP28 PARP14 GHITM SCCPDH LPIN1 DAZL TTC21B OTUD3 IL17B PPEF1 CNIH1 SMC3 ITGB2 BANF2 SPRYD7 DNALI1 UBA7 ERP27 ZSCAN18 ZFAT ORMDL1 PRKD1 MYO6 DYM SLC19A2 SLC1A4 STX8 PRICKLE2 ECI2 HELLS HLTF IFT22 BRCA2 MINDY3 SLC36A4 RELL2 GYG1 MAU2 ATF6B CLVS2 TPRA1 PPM1A TRIM24 DKK4 DGKG PFKFB3 TRAPPC10 ARHGAP32 NES CSNK1A1 NOC3L PRKAR2A TMOD1 FBXO7 RMDN1 CCDC80 FRS3 EIF3B PKP2 PDS5B COG3 CRNKL1 RRP9 FCER1G FANK1 RALGDS TNPO3 UBAP1 DDX27 TRIM36 GSK3B VAT1 PDIA6 IGSF1 MTIF2 MAOB RRS1 GEN1 SDK1 CNOT6 TMEM59 ABCB11 ANKRD50 BGN RERG GABPB2 TTC7A PPP3CB MANBAL JAK2 OARD1 ASB5 SYNPR CFAP58 KIF13A AFF1 BABAM2 PML ANO6 CSK ABCA5 CHADL MMRN1 ANKDD1A SUPT3H TBCD SLC16A9 IPO5 MGAT4A CCNY NF2 TFAP2E PDZRN4 AGFG1 SLC25A32 FPGS ARHGAP5 LANCL2 SPATA25 ACAA1 IP6K1 ZFPM2 CLIP4 PPIL3 S100A2

Column: EVO-76-1331-s006.csv--S3-Table
Caption: in human LNCaP cell lines (Nelson et al., 2002, Romanuik et al., 2009) (Tables **S3 and S4**)  Supporting Information  Click here for additional data file
Genes (91): SPDEF IQGAP2 DNAJB9 SRP19 APPBP2 HES6 AKAP12 SELENOP SGK1 CAMKK2 FN1 DBI SCD BCHE SMS VAPA B2M TNFAIP8 PIK3R3 ANKH DPH1 ST7 KLF4 HMGCS1 TSC22D1 AZGP1 UAP1 SLC26A2 ABHD2 GUCY1A1 ALDH1A3 ORM1 KLK3 FKBP5 TPD52 PMEPA1 ACSL3 KRT19 PTPN21 CPD STK39 SNAP25 LIFR HPGD DDC PDLIM5 NKX3-1 H1-0 KLK4 ACTN1 MMP16 CTBP1 GSR MYC RAB4A TULP4 PLPP1 ITGAV KLK2 TMPRSS2 LMAN1 B4GALT1 SORD MYL12A HERC3 PEG3 INPP4B ELL2 PALM2AKAP2 NDRG1 PRKD1 SAT1 PHYH MERTK KRT8 UGDH SEC24D PIAS1 DHCR24 SCNN1A ID2 ADRM1 MAF ELOVL5 SDC4 ABCC4 IDI1 UNC13B DCTN3 PGM3 CDK8

Column: EVO-76-1331-s001.csv--Unnamed_2
Caption: Supporting Information  Click here for additional data file
Genes (76): C1orf21 SORD KCNMA1 GLUL ABHD2 PCDH11Y MANEA GASK1B ODC1 SLC45A3 BLVRB TCP1 RPL15 SARAF CAPNS1 TAOK3 SVIP SLC41A1 HM13 LRIG1 DERA NDRG1 ST7 KRT8 PAK2 OGDH EDEM3 NUCB2 NME7 TMEFF2 CREB3L4 SOD1 USP33 ENDOD1 TMPRSS2 TSC22D1 B2M STEAP4 NTS SAT1 CCNI ARL6IP5 RAB4A ERI3 FKBP5 NDUFAF4 FDFT1 TPM1 NKX3-1 HSP90B1 CAMK2N1 ATP1A1 ACKR3 MPC2 ADAMTS1 SEC61G ADAM28 SF3B5 GOLPH3 CNBD1 DHCR24 PMEPA1 NIPSNAP3A TPD52 ERRFI1 RHOU NCAPD3 CENPN PIK3R3 PLPP1 PAK1IP1 ACSL3 KLK3 SPDEF NANS PRKACB

Column: EVO-76-1331-s003.csv--S2-Table
Caption: Supporting Information  Click here for additional data file
Genes (2429): ZNF264 TAGAP NCAM2 ATP13A4 NOD2 SLC39A2 GPAT2 C1QL2 FGD6 GPR149 COMP AKAP7 HTR2B ARHGEF9 FKBP6 PLEKHB1 CDKL2 FCGR2C CEP162 SIGLEC11 TMPPE CNR1 MAS1L KRTAP15-1 COL17A1 PLEKHS1 SLC22A5 CMTR1 CORO1B FGFBP1 CSRP2 TRAF3IP2 KRT83 CEP112 H2AX SYNM TANC1 ZNF621 OR2D2 GATA5 ADGRA3 HLF KCNA10 PLXNA4 ACBD5 SAT1 CMC2 BAIAP2L1 DDB2 PDZK1IP1 FANCD2 ETNK2 P2RY10 ADRB2 UTS2R FBXO11 CIRBP OR5M11 PSMC2 COX7A2 GSE1 LDHA SLPI SLC36A4 HYDIN MBNL3 TMPRSS2 ANKRD18A CDS1 CARD14 MTAP LRRC58 ZMYM4 PMFBP1 DCHS2 YWHAG PODNL1 SGPP1 ZNF648 SH3RF1 GDPGP1 KRTAP9-9 IAH1 H3C8 PITPNA SLC9B2 OXTR DDHD2 KNDC1 HOXD9 PSPH HRH4 KRT13 FCGR2A MAPKAPK5 DUSP21 CD3E CUX2 CD6 ALOX15B MCM10 ENPP4 FUS DPPA4 AK2 H3C7 ABO EPB41L4B SGK1 TINAG TYROBP TPST1 ABCA7 LPXN STAT5A SAR1A MUC5B S1PR5 UTP20 WNT8B CPLX3 SVOPL SORT1 FCGR2B PCSK2 GBP2 FNDC1 ZNF837 RHOH PPP4R1 SHLD2 TRERF1 DERL3 PLN AVL9 RHPN1 PPEF1 SNTB2 FAM133A RUFY3 IRX1 IL4I1 AMOT PREX1 GPR155 RGCC ATRNL1 NTRK1 PSG4 STAC2 PDCD1 STX19 PIGL PARVA ISLR LUM GIT2 H2BC3 HOXC10 EGF FAIM2 CNTNAP4 SLC25A43 NFKBIZ STEAP4 PTCHD1 PCED1B THBS3 PITX1 SLC10A4 TTYH1 TPSB2 DNASE1 KRT23 CCND2 SUSD1 PMP22 CAPN6 ACOT9 ACE2 STIMATE ATG16L2 EGLN1 AJAP1 UPK2 ANKRD30A PATJ FAM177B PACRGL NEK3 SLCO5A1 NAV1 ST8SIA5 DTNB RASGRP2 NEK2 CRTAP KLHL5 TP73 SLC36A2 DOCK7 ATP13A5 AGAP2 ETV6 UGT8 MT1M BPNT2 LIMA1 SNCAIP ALAS2 GNRHR KRT17 TEC CRISPLD1 PM20D2 SLFN13 COL7A1 MLH3 TECR ABCD2 FAM174B DTX1 WRNIP1 CSF1R MTMR1 BAMBI ADGRB3 TPCN1 SLCO1A2 MORC1 PRNP GRIP1 APOBEC3G SYAP1 COL8A2 SLC35F3 TAX1BP1 PTPRT NKTR ARK2C ETS2 NUAK1 FOLR3 MAP7D2 CPEB2 IFNLR1 OLFM4 MMP7 AGAP1 CD44 F2RL1 ADGRG5 MSN ARSD CLMP APOBEC3C NPC1 TMEM156 HDGFL3 RHBDD1 COL1A2 FIBCD1 KCNMB1 TRIM17 HDAC9 PAGE2B MSANTD1 LPGAT1 MYEOV TMEM106C ROR2 POMT1 SYTL2 CYP4V2 OAS3 ANXA1 RNF169 STK24 IP6K3 GCOM1 TSHZ2 UNC5C MAGEA9 TBX21 MANSC1 CTPS2 TNFRSF10B PPP1R13B PVALB GALNT13 SHROOM1 ZNF300 GCLM FFAR4 IKZF3 NFIX SLC4A7 CACNB3 FOXO6 STAT3 GPATCH1 RIC3 CTSK RBM14 MS4A7 KDM8 PDE3A BNIP1 FAM193B CCR7 SLC28A3 S100A14 FBP2 SYCP2 H4C6 MR1 IQCC OR13H1 CLIC5 ACKR3 SEL1L3 RTP4 LANCL2 MSANTD3 AMIGO3 SLC66A3 ZNF683 CFH DIS3L CYP2B6 CEMIP GUCA2B CCDC91 DUSP2 GALNT1 CORIN SH2D3A CDRT15L2 CCDC146 ADAMTS8 MPIG6B ALDH3A2 H2AC25 CDX4 SLC7A1 LAMP3 KDM6A EPN2 PGM2L1 CD163 TACR2 MYOM2 ASB13 DGAT2L6 MUC5AC PHYHD1 FN3K CT45A2 MRGPRX3 SUN1 CHMP4C MAFG ARMH1 DRC9 PROX1 TENM1 KCNJ3 CT45A6 GPR137 ST6GALNAC5 ITGBL1 ABTB3 ZNF155 HMGCL OPN1SW CLMB FRK NIPAL3 GPR141 ACTG1 SCN9A OVGP1 ELAPOR1 KIF16B AVPR1A GNA12 SETD1B CLDND1 WDFY1 MAN2C1 CLIC2 IQSEC2 PIM2 C19orf44 SCNN1G VCY ISG15 DEFA6 ME3 SGCZ NPY2R MYOT SAMD5 VGLL1 KANK1 HFM1 ZNF532 ARGLU1 SELENOT PFN2 SMAP2 RXFP1 SMC1A LTF RASAL1 ZMYM2 LRRC1 MVB12B LPL SOCS4 CEP295 FKBP14 UACA ZCRB1 GOT1 RECQL WIPF1 FIGLA WDR1 AWAT1 STRN3 AKNAD1 GRP ANKRD18B TMOD2 SLITRK4 PIGR RRAS ZNF251 SPATA6L H6PD CARD19 GUCA1C PCED1A PIGX RMP64 ANKRD65 VWA1 TSPY3 GALNT16 MRAP2 KLF8 SHISA6 INO80D IFI44L ACAD9 RBMY1B HPS1 TMEM245 TDRD12 BTBD10 CORO2A ANKRD13A RHOBTB1 KCTD4 ABHD12 DKC1 RNASE3 SLC2A13 RSPO1 SULT2A1 RIPK4 PLAT ADAMTS10 RASA4 CDK16 SLC31A1 EDAR CLDN8 ORC3 ZRSR2 MCCC2 ZNF529 IDNK ATP10A GINS1 OBSCN MAP3K2 HES5 RXRA NCALD AKAP17A HSFY2 AASS XYLT1 ZYG11B PDXDC1 AKR1C8 MT2A HIF3A ANK1 SLC38A7 PTPN22 FOLH1 EYS IFT52 NKRF MIXL1 CASP7 GFI1 USP9X RNF34 CHAF1B ZNF641 AIF1 ADH6 PALM3 ITGAX TMEM161A LYVE1 IGSF21 SCML4 TM4SF1 ALG14 CYTIP CCNO SPPL2B PITPNC1 DOK4 FAM169A ATP6V0A4 GPR50 ALKBH8 NSMCE4A RGPD6 DENND2B MFAP2 KLF10 DYNC2I1 ARHGDIB DMAC2 MCF2 ZNF653 HSPA6 FUT6 CCN1 SLAIN1 APPL1 DHCR7 WNK2 CACNA1B ZNFX1 H4C1 EPHB1 IRS1 SOX9 NSL1 SYT13 WIPF3 GPR119 TNIP3 DBNDD2 REG1B SLC13A2 DST DMBT1 FANCI TIMD4 NLGN4Y TRIM63 TBL1X SLC23A2 USH1C PLPP1 ZSCAN32 DNAH2 TMPRSS13 ODAPH NPM2 CDC14B FHIT CNGA2 CFAP47 HAVCR1 RWDD2B PLEKHA2 SCN4A ZBP1 PRSS21 OLFML3 GNB1 FBXO7 LIN7A CALN1 POF1B PIK3C2G KCMF1 TLE2 ANKAR POLH TWF1 REL SPRTN ARHGEF12 TAF13 NXF2B CYB561D1 GBA2 FRMD6 NSMAF NR6A1 TEX14 PSD2 MUC16 RRM2 RILPL1 ADH1B ACTB GTF2H4 QNG1 NAA38 RALGPS2 CLCN1 PLS1 ZNF513 HFE CDH20 TRPV4 S100A7A LIG1 CYB5R5 USP7 FAM110C LIN28B LARP1B PARP11 ARHGAP28 KATNB1 ZG16B ARSG SNX6 H2BC1 BMERB1 IVD SLC43A2 SLC24A3 AS3MT SERPINB9 MALT1 BAIAP2 RTL4 DSC2 IQCF2 KLHL1 ZNF750 NSG1 LMTK2 SRRD DUSP14 AMIGO2 EGR1 SLC34A2 GPR174 RNF144B TEX12 MROH8 OSGEPL1 NUDT12 SPATA3 ZNF215 BANP EFEMP1 ATG9B ARFIP2 GPR137B FKBP9 DHRS3 CLIC4 PLAC8 LRRC37A2 PRSS23 CDK6 DDIAS OPN1MW FAM76B NR4A1 IKZF2 MYH13 CIBAR1 ZNF658 CAND2 TMEM37 NCKIPSD UBALD2 NRCAM CGNL1 SAV1 INTS3 SLC7A8 GTF2IRD2B SIRPG DHX32 ETV4 RBMY1A1 SLC7A5 CCDC92 HAS2 RAB27B ADAM22 SERPINB6 BHLHA15 FCGBP M6PR KCTD3 PINK1 RBM46 GCG MMP28 B4GALNT3 C4A GH2 TAL1 CLCNKA EVA1A CCDC85A SSPN SLC6A6 CPAMD8 FAM220A LEPR OR7A5 GAGE12J PSME2 ZNF502 C12orf42 CEBPG DMWD CAMSAP1 FCMR PRSS50 SRP19 PHLPP2 PHLPP1 CSHL1 ZDHHC16 FOXG1 XDH IRF1 SLC15A4 EMP3 SUN5 CFAP144 TBC1D4 PTP4A3 ANPEP AGRN CYBRD1 RBM19 EPHB3 GOLT1B GSG1 LPIN1 MTCH2 RPP14 HEG1 CDKN2A SLFN11 SNORC PARP6 CHRDL1 CEACAM1 RNF187 ACRBP P2RY8 UBE2J1 VSNL1 ZNF404 EDNRA GLIS3 RAPGEF1 LPAR4 GJC1 NUDT10 HOXC13 LRRC4C ENPP2 CUX1 ASCL1 KLRC1 PLCH1 ELAVL3 SPDYE1 GABRA3 ZNF662 MEI1 DNAH6 BEND2 OSBPL10 HAPLN3 ATXN1 HSD17B10 ASTN2 IRX3 EIF4ENIF1 SERPINH1 RHOF FASTKD2 VDR SEPHS1 SOST RNF170 TSHZ3 TIMM13 CLEC4F GBP5 PARP3 CCDC43 PITRM1 RAPGEF4 KRT12 ACVRL1 ABCC5 SPACA5 MAGEB16 IL24 POU2F3 SH3GLB1 DCBLD2 CYP2E1 KRT74 SCNN1A PLXDC1 DDX3X ACADL APOL6 DMTN MMP3 APCDD1L SCN2A ACY3 SAGE1 CR1 TNFRSF18 IMPG1 GPR25 LYPD6B ZC3H7B PTPN1 YWHAH FUNDC1 MAP3K12 ZNF185 TRIM21 TRAPPC9 OR10H2 RBPJ H1-1 TMEM86A EXT1 GLDC H2BC12 ITGB5 DMKN OR5M10 TACC1 SLC25A45 CUEDC1 PARVB SV2B FOXRED2 ATP6V0E2 SOCS6 PLEKHG4B LPP U2AF1 WSCD1 EID1 HOXB7 ZNF780B PARP14 CNTNAP2 APOBEC3F PRG2 DIAPH2 CACNA2D3 MAP6 CERK CXCL6 PDZRN4 NOVA1 GAGE12I TNNI2 BEX3 KHDRBS2 ZNF208 PDE4B ISYNA1 TRDN TRIM29 UBE2E1 SALL1 APOH ACER3 SOCS2 ARID5B NAALADL1 CEP41 CALHM6 SOWAHA GPR82 CDK2 UBASH3A GABRA6 NKX2-8 IL1R1 SAE1 AVPR2 DDX43 NR3C2 HS6ST3 EFNA1 SCCPDH KANSL3 KCNC4 CLIP1 C2CD4B PLA1A MAGEA1 IGFBP3 ANP32E CDY1 FABP7 DSC3 SUSD4 JCHAIN NLRP11 UQCR11 ZBED1 H4C4 NR5A2 JCAD UGGT2 PTPN2 PRR16 ROPN1B GAB3 CLDN14 UPP1 CAPRIN2 CD53 EEPD1 BGN CEP15 STOX2 RTN4RL2 FCRL2 DENND1B FAT2 COX6B2 CITED4 XBP1 SERPINC1 KYNU ERCC6L GFRA2 CXorf38 FZD4 VIPR2 ZNF711 INPPL1 NECTIN1 KRTCAP3 PPP1R21 SOCS1 SP6 ERICH1 SSX4 MUC19 PTH2R STS WWC2 TCIM USP6 DAZ1 SERPINB5 LAMA2 KDM5C MAN2A2 FHIP2A NEU2 MYL9 PLCZ1 TRHDE ZNF470 RTTN NOSIP IL15 MMP20 GYPC PTK2B BACE1 LPCAT4 FOLR1 FZD6 OSTF1 GYG2 MAGED4 DAZAP1 ASPN OPN1LW CXCR3 CCDC93 TBX22 OLIG1 SRR UTY OTC TP53AIP1 TMPRSS6 RCOR2 NPHS1 CERS2 COQ7 NOX1 CX3CL1 STOM SPOPL H3C1 ACHE ZFYVE9 PTK2 OR3A2 CISD1 XAGE1A VDAC3 ZNF521 WLS HEATR9 ENOPH1 RAB41 GRIK2 KLK12 C2orf72 FAM131A CDC50B LMTK3 CD79A TVP23A GET4 CEP135 KIFAP3 SIX2 CNN1 TNFRSF13C IL17B PTN PRDM11 ERCC3 CELF4 WNK3 ANKRD6 MTM1 EXOSC2 TP63 CR2 MTDH CCDC47 SPIB TCF20 SARDH CCL28 DCXR FAM219B OR2AG2 EIF1AX APBB1 TPPP3 CDCA7L PLD4 GGT7 IL1RN OAZ3 BMI1 MTMR8 ICA1L SYT11 BPY2 LRRTM2 HBG2 KCNK1 PCDH10 CDS2 FOLR2 MTHFD2 EDNRB FSCN2 MMP13 ENTREP2 BCL6B KIAA1755 PLPPR3 NXF2 ZFP30 HCFC1 MYO5A IGFBP2 F5 SPESP1 HOPX SRY GRAMD2A CCL8 AK5 SLC68A1 GLO1 HORMAD1 PLG SULT4A1 CFAP95 DES SCGB2A1 PSMA5 DYNC1LI2 RAB23 WDTC1 DNAJC12 SNX24 ACVR1C LRCH2 ALG12 SEC14L3 SPTBN1 OXGR1 AKT1 CDH22 RNF128 CT45A3 RTN4RL1 CCR9 TMPRSS3 ANXA6 TCAIM ASIP LCN2 NCBP2L ADAMTS16 IL34 PELI2 SCG5 C2CD2 LRRFIP2 LY6E GBP3 ICAM5 ZNF839 NUCKS1 MS4A4A NF2 CCDC39 ID2 ASAP2 TMEM35A FZD8 FLNB ATP6V1B1 ELF5 NCOR2 CD40LG ULK2 ABCF1 CASTOR2 SHROOM3 IL2RB ZNF793 LYRM4 KLRC2 OSGEP ZDHHC13 CD69 SCN8A FGF10 SPNS3 TRAPPC2 SLC39A9 PIP4K2B ARL13A DMD ASTN1 RAB37 ALG13 EMG1 HIVEP2 AURKA ACVR2A ZDHHC15 SPARC PHF7 LONRF3 FAM124B NUDT3 JAK2 OR56A4 PFKM SACK1H TNFAIP6 NGFR TDP2 ZBTB6 GSDMC TCEAL7 PFAS ENTREP1 CCKAR NEUROG2 ARL8A MYEF2 ATP2A2 NFE2L3 PDIA5 SKIC8 NR2E3 CFL2 PGAP2 CDKN2B EVC LCK PGA5 C4BPB CD3G SULT1E1 LRRN2 LGR6 ZNF804B BBOX1 NQO2 PLPP2 OR5P3 CCAR2 SLC8A1 C1RL PRY GLB1L3 BICC1 GPR160 ENO2 EPCAM FLACC1 SH3TC2 GNAS CAPN2 PEX5 DLGAP1 ANKRD16 TMEM71 MBOAT1 SLC22A3 ENTPD2 ARHGAP6 FSD2 PLTP C4B CLEC4E CCNA1 MYH11 SP3 KCNF1 GSTM2 RHOBTB3 TTC22 TGFA SLC35F2 EPHA1 UPK1B UROS SEMA4D AWAT2 MAT2A ICA1 GPR173 OPN1MW2 PCIF1 CYB5B TCEAL5 ALDH7A1 IL2RA GTSF1 OGFRL1 PBDC1 MYOG CTSW PIGB HAS3 TSPAN6 ASIC1 ALOX5AP TTYH2 PI3 ATF2 TMEM132B COLEC12 ARHGAP10 SDR42E1 ITIH2 B3GNT3 SNX10 ITPKA PRDM4 CD27 DPH6 ZNF250 DLX6 CMBL PURG BARX1 CACNB1 RFX6 ARG1 NTAN1 ADGRF1 ROPN1 CSF1 HEPH GPA33 SFRP2 RARRES1 CTXN3 DMAC2L SIGLEC8 CEMIP2 CARMIL1 BCOR TNFRSF13B CD2 RUNX2 SPHKAP NCSTN SORCS3 INTS14 PCCA TMEM117 ADCY3 NPPA MMP1 MROH7 OR10A3 HENMT1 FAXC XG ABL1 CXCL3 ELN FAM13A ANKRD9 CCN2 DNASE1L1 WDR86 PAFAH2 PMAIP1 RNF212 HNF4G HOXD1 SDC2 FTCD TMEM134 OR52N4 BCL2L11 GK2 MBP IFIT1 ID3 HERC5 LRIF1 ABCA1 GPR39 DOCK9 RBM3 IMPACT RTL9 SELENOI CDV3 HSD17B3 WRN AMER2 FIGN CMPK2 GPHRA PCSK6 POU4F1 ARHGAP26 TMEM62 PCYT1B DPYS CYP26B1 KCNJ16 DNM3 TFAP2A FBN3 CCDC102B AFDN DSC1 TET2 GAGE12G B3GALT2 PLEK2 TMEFF2 ZWILCH PRXL2B FOXD3 ITGB8 ADTRP ARHGEF11 IRS2 PALLD CCSER1 PPP1R2 ITM2A CDK14 IFIT3 PCDH11X DIAPH3 PARP4 B3GAT1 ADGRV1 SLC5A1 KCNK6 VIM CAST RSAD2 CPNE3 AVIL ATP8B3 PPP2R3B IKBKE RGN ACTBL2 BEX2 AADAC AMPD1 CMTM7 PSMA6 AICDA CMTM3 GREB1L ITPRID1 SH3RF3 COMMD3 CXADR RABGAP1 BACH2 KLF6 DPYSL4 PTS SLC60A1 CTSO THRAP3 OPN3 ROPN1L DDX3Y TEX11 ALG9 GBX2 C3 UBR3 KCNK2 FBXL19 BRD9 MAGEB18 EPB41L1 GK SLC38A2 FMO5 IFNE KLHDC7B MFAP5 STAT1 SIRT5 NIPAL1 INSRR LY75 XPNPEP1 IQGAP2 IFIT2 DGKG TRAF1 SUMO3 ST8SIA1 DGKE ETV3L REPS2 RASSF2 CSTB ESR2 NUP62CL OR1L6 TTC39B BRAF TSPAN5 SPDYE5 NHLRC3 CNTN4 UBE2D2 CADPS NEXMIF RAP2B CDHR1 LGALS3BP CRISP2 GPR68 MYO18A RFC3 KRT222 HSH2D AFAP1L2 FLT1 CXCL17 KIT SLC25A5 TMEM61 VPS29 ATIC ANO4 BEGAIN RAB2B PNPLA4 USP53 SLC35D2 ACAT1 CD99 CD8B CNNM1 TNNT1 KIAA1549L PCDH11Y NPEPL1 CCDC88B INSYN2B RCN1 DLK2 PKNOX2 CATSPERE BPI PLXND1 SP140 NREP HHIP SMTN PTPN20 LMOD2 BUD23 FCRL5 CDH1 MKX SLC17A5 RGPD5 LOXL3 SWAP70 APOL3 TXLNG MIER1 ARL17A ADAMTSL5 HLA-DQB1 ARRDC3 NELL2 NUP62 SLK TFDP2 RASGRF2 OGN GABRP TMEM45B FGF18 CTC1 UNC5A RBBP7 CCNJL TSPY1 PTGR2 RTF2 NCAPH CNGB1 SEL1L2 VNN2 RNF130 PPME1 SPMAP2 TF ANOS1 POLR3G ANKRD55 RPS6KA2 SOBP MRPS18C LAMC2 MYCN NXPH4 MLLT3 SYNGAP1 OR11A1 RIBC1 GON7 INPP5F FBLN5 UNC93B1 FRRS1 GRM8 TMEM213 IGLL5 PTPN7 TSR3 IL13RA2 AFF2 AKAP4 KRT15 CHL1 MPRIP TSPYL5 SFXN1 PTPN9 TENM2 PRRX1 LIFR MST1R KDSR EYA2 CHID1 UBE3D RGMA CCR2 DBH CDC42SE2 SACK1B LIPA IL18 ZFHX3 ITGB6 CDC42BPA TMPRSS11A BLVRA PECAM1 CALD1 MEIOB TARS2 KLF4 DAZ2 TRHR NALF2 CAT C1orf116 BRIP1 ITGB4 DMRTA1 TAT NEDD4 KLF5 ZFR2 JSRP1 ZBTB16 ACSL1 EPS15L1 RAP2A MGAT2 IRF7 TTLL1 PPP1R3F SCML1 MSR1 LGALS3 FUT3 NIT2 INSL5 USP9Y UST SFRP1 CT45A1 AKAP6 B3GALT5 CFAP410 NAAA SLC47A2 SGPP2 MAGEB3 GCSAML SYT12 CKS2 EIF2AK3 MED14 COL1A1 DDAH1 ZFX CXCR6 B9D1 CLPP NUGGC KCNN2 DSG3 NSD2 CD3D PF4V1 PPM1E ARL6IP1 HCST WNT10A NRP1 MRAS PTPRM RFX2 IFITM3 RNF135 IRX4 ATP13A3 GTF2IRD2 SAA4 GLT8D2 VAC14 ZMAT1 SGPL1 ILDR1 NALCN SSX2 TM4SF18 FOXI1 ACTG2 OLFML2B ZNF346 TMEM38A USP13 NEFL CSMD3 DPF3 CSF2RA PDE2A NPTX2 UBE2D4 APOB ARHGAP5 CKMT1A OR56A3 MAST4 GSN FAAH MAPK9 SERPINA7 NAV3 ANKLE2 S100A10 ATF7IP FDCSP NOS3 FAM24B RHCG FADS2 CLXN PAK5 ZSWIM5 KCNIP4 JRK BMPR1A GSAP ADGRE3 PRDM1 PCYOX1 CHST10 LNPEP CPQ STN1 KRT7 CD55 NLRP3 DIPK2B IL4R CXCL5 GLB1L ZMYND11 CHD3 CT45A5 VSIG4 CBR1 PLAG1 NCKAP5 HAND2 CNTNAP3 CLTRN ADGRG1 OAS1 IFTAP AGTR2 CGAS DYNC1H1 PSTPIP2 ITPRIP HHAT DSEL RTKN2 ATP1A3 RXYLT1 KCNH3 CISH CSH1 SLC2A1 PARD3 OR7C2 SP5 DSG1 SLC1A1 HBEGF SSBP2 NLRP2 ZSCAN4 PSD3 DACT1 CRABP1 HSD17B8 ANO1 HGSNAT VIP PSMA1 NXPE4 CD48 ACOT4 ATP2B3 KCNN4 CFAP52 DIPK2A CAMP IDH1 SLC25A37 DUSP22 GAPDH RNF39 DCX RGS1 IL22RA2 ANTXRL RPS4Y1 GCNA BHLHE41 MZT2A GPR12 TTLL3 MPO EIF3F TNFRSF1A FAM167A POPDC1 STRA6 NUP153 FBXO32 MAP4K1 PRKCQ RRAGC KLHL13 GADD45G SERTAD2 PLCH2 ADCY9 AXIN2 DCLRE1A MAPRE2 ZAP70 TTC23L CDH3 XKRX CD8A RASL10A ESYT3 EPB41L2 MELTF OPHN1 CSTPP1 NQO1 C10orf90 SEMG1 JMJD1C CD164L2 PEBP1 PDCD5 CYP26A1 PTCHD4 GAD1 CHRM1 KCNH8 ISM1 TIMP1 VAX2 PDLIM5 PTGIR SPATA9 CWH43 RECQL5 KLC3 FNDC3B PTPN21 PFKFB2 TEX28 FUT9 FAR1 HBG1 NPAS3 KLK6 CENPO GPX3 ACTA2 SLC7A3 CX3CR1 GRM5 FGFR2 GFPT1 FAM120AOS SFN PNMA8A AMN CMTM1 NRTN SPMAP1 PDE8A PAMR1 MT1X GRIA4 KLK8 CDK2AP1 COL6A3 HAUS7 HOXB8 ICOS IL7R CPNE2 DOK5 TSPAN15 BTK C4BPA LAD1 LPAR6 UBE2QL1 PABPN1 CNTN5 SEMA3A MDGA1 HYKK CCNB1 CARHSP1 SPAG11B NCOA6 EPS8L2 MDC1 PRMT1 TRPM1 CEBPD WDR77 ADGRG7 CDK9 KNL1 KCND3 TOM1L2 TSPY2 SYT8 IFT172 RUNX3 GPX2 DLST TMEM164 PDE8B FAABTP PRKX FHIP1A NKPD1 ZNF423 FAM107B RXFP2 KRT81 CCDC8 C6orf15 MYO1B SERPINA10 NRG1 PLA2G2D PGA3 CREB5 TLE4 PTGDS GMFB SNRPN PIM1 EHF CSNK1D TMEM143 BCL2L14 ABCC3 HLA-DRB1 LHFPL1 DNER PCBD1 MS4A14 NPEPPS ACSL5 LIN28A FAM171A1 MTRR BBS5 KCNE3 CD300E AARD SDC1 SERPINB1 TNFRSF19 MINK1 GNAL OR2L13 MATN1 LUC7L VIPR1 ZNF516 CD24 ARRDC4 GNL1 CHST9 ZIC1 SCFD2 MARVELD2 VCP JMJD7-PLA2G4B CEP43 DNAJC1 CD38 LARGE2 MAL2 MEGF10 TMEM9B XAGE1B GTPBP6 ADH4 CNOT9 FEZF2 ORM1 TRPC5 GPRIN2 CYSTM1 ELAC1 LMO3 RAPGEF6 EVL TMEM41B CHAF1A SLC12A2 SLC35F1 PDE1C GRB7 LPCAT1 CR1L PRDM15 FERMT1 KRT5 GRB14 C1QTNF3 FRG1 RPS6KA6 SCG3 ANKRD10 TNFRSF17 ZDHHC21 SSX3 ST7L CDC42BPB PARP2 HOMER1 HTRA4 RARB ZIC4 TCF7 INSR SERPINB4 EMP2 SNED1 PBX1 ST14 RAPH1 LGALS1 C17orf75 INSIG1 DACT2 DDX4 CIBAR2 IL1RAPL1 NHERF1 CD1C ALPI APOBEC3H PIK3R1 MYBPH H4C3 CYBB EIF4A3 FRMD5 C10orf53 NIT1 PAPSS2 DACH1 LRRFIP1 ANXA8 ADAM23 PDLIM3 CA5B DEPTOR C2orf69 H2BC13 IRF2 MYORG EIF2S3 GNAI1 NKX6-1 IFI6 CD1A DENND10 ADIRF EPM2AIP1 FBLN7 DHRSX PTGDR CCDC57 IKZF1 GPX8 ST8SIA6 BRSK1 DYNC2LI1 CKMT1B MED12 FETUB PCYT1A CTDP1 TBK1 PUDP CCDC191 RPS4X SSR3 TMEM14A BLK IFT46 C3orf62 SEC22C IDI1 CCT6B RTN2 AHNAK PLCXD1 PROM1 TIAM1 NCCRP1 CDYL2 RHD CSAD LAPTM5 TMX4 NR0B2 KLKB1 GIP CACHD1 MACROH2A2 SMAD5 C1orf174 FAM3D CLIC6 MMP19 CYP1B1 ZNF646 EEF2K KIAA1958 HDAC3 COPB1 SELENOP ZNF337 SLC25A4 ATP11C PTPN13 CFAP73 SLC6A14 CCDC85C LGMN BTG2 CPT1A ARL4C RNF14 EIF1AY LAMB3 TERT IRX2 FABP6 SOX10 CNTNAP3B CD96 SYPL1 MT1F THEMIS GNG11 CALML3 PDE7B FGF1 FUCA2 OR11H6 SLC2A9 HS3ST4 PPP1R3A RNASE1 CD209 PUM2 ABCA6 VKORC1L1 STAT4 POU2AF1 CAPZA3 NBEA GBP1 CPED1 WNT5A TASL PRRG1 SLC26A11 IGF2 CCDC9B SLC13A1 ATP6V0A2 PCM1 M1AP KCNJ12 PADI2 TMSB4Y ADAM9 ZNF229 LRRN1 MAGED1 CCDC163 LGR4 CLDN19 RNF186 CORO2B H4C2 ZFY SLC15A2 ATP6V0A1 CARD9 PNPLA1 KCNA3 INAVA ARHGAP12 TDRD3 MS4A1 POLR2F ADAM11 STARD9 H4C5 PCDHB7 PHAF1 UGT2B4 TMEM38B TMEM31 EPO ALKBH3 P2RY12 ORM2 CCL22 MUC15 RPS4Y2 KLHL42 COL4A3 NPBWR2 TBCEL TFAP2C GAGE12B ANXA8L1 OR10A2 NCOA1 NXPH2 TRMO NR2F2 PANK1 MRS2 TRH TBL1Y OPRL1 SLC39A6 AGBL3 DCAF12L1 PC ERMARD IGSF1 ST8SIA2 HLCS PLK4 AFAP1 PNOC CD207 ASMTL NUDT11 HOXD13 TNS4 CDC123 OR10K1 ITIH5 CDC16 ARHGAP9 PITPNM2 ADAM28 COL3A1 CRB2 CTSC CELF5 PGGT1B LHFPL7 CLDN16 FXYD6 DNMBP AGK DRC11 OASL ECPAS ST6GAL2 TNNI3K PER3 TPRG1 FBXO25 APBB2 NPC2 DAPP1 POLR2J3 GFRA4 PDGFRA REEP3 CECR2 HOXA9 PDLIM4 CLDN11 PDCL ANKS1A AP2A2 RAB12 NLRP7 GLYATL2 MMP16 TPP1 LY6D FRMPD3 GAL3ST4 ERG28 EZR CC2D1A FZD7 KDM5D PGA4 FARSB BIVM AIFM3 EHD2 MSI2 VSX1 FHAD1 PARP16 DOCK3 FAM162A UCK2 VAMP3 BMF CSAG2 KLHDC8A JAG1 PNLIPRP1 KMT5A CDC42BPG LDOC1 TK2 RASSF6 PAGE5 ZNF449 ATP2A3 TMEM255B ZNF165 EDN3 ANGPT1 ZFTA SPDYE2 CD63 HLA-DRB5 RPLP1 SMPD1 APOL1 MPI SLC27A6 ASH2L TBC1D32 MUC1 CARD11 IRF4 ASB4 PGM5 LAIR1 PDK4 XAGE5 MID2 SFT2D1 IFFO2 ADORA2B TSPAN7 PRPS2 CIMAP1D CDC27 EEF1G ERICH5 TEX36 UBA1 SOX11 FAM151A PAPSS1 ADGRG4 SSX7 PDGFA PATZ1 SLC4A4 DPT FRMPD4 COPS8 GALC ZNF777 B4GALT3 TOX CRIPTO RPS6KL1 ELOC DCT BCL11A OR52E5 ALS2CL
